Paper: PMC7131892 (part 38 of 222)
Gene lists read by software from the paper's tables and supplementary files (Rummagene). Names were converted to human gene symbols, whatever the organism studied; row order is not kept.

Column: NIHMS1554664-supplement-Sup_DataSet_5.xlsx-GO_SCZ-Unnamed_170
Caption: top of the list by performing an incremental enrichment analysis (Methods, see Supplementary Data 4–**5**)  Supplementary Data 5 Gene ontologies of brain disorder risk genes based on cMAGMA
Genes (37): ADORA1, CACNB3, CCBE1, CELF3, CERS3, CLDN4, CREB3L1, DHX30, DNAI1, FBXL13, HAND2, HOXB3, LIMK2, MAEL, NCOA5, NLRP9, NOD2, NRG1, OPA1, PCBD1, PLEKHG3, POU4F1, RNF38, ROR1, RPAP2, SAMSN1, SLC2A14, SLC2A4, SLX1B, SSX2IP, TOR1A, TRIM28, TTLL6, USP16, UTRN, YARS2, ZNF804A

Column: NIHMS1554664-supplement-Sup_DataSet_5.xlsx-GO_SCZ-Unnamed_171
Caption: top of the list by performing an incremental enrichment analysis (Methods, see Supplementary Data 4–**5**)  Supplementary Data 5 Gene ontologies of brain disorder risk genes based on cMAGMA
Genes (37): AKR1C3, APCDD1, ARRB1, ATP10A, BABAM2, BCR, BLOC1S4, C1QTNF12, CCDC62, CDK12, CRABP1, CTSV, CXADR, DCLRE1C, EGR2, ELK4, FANCM, FBXO27, FGD3, FIGNL1, FOXQ1, GRIA1, GRIN2A, H3C13, HNRNPA2B1, HOXB1, IHO1, KIF17, KIF5B, NETO2, POGZ, PXK, RBPJL, SERPINI1, SKI, TPH2, U2AF1L4

Column: NIHMS1554664-supplement-Sup_DataSet_5.xlsx-GO_SCZ-Unnamed_172
Caption: top of the list by performing an incremental enrichment analysis (Methods, see Supplementary Data 4–**5**)  Supplementary Data 5 Gene ontologies of brain disorder risk genes based on cMAGMA
Genes (37): ADRA2C, AMDHD1, ASB16, BTG2, CACNB3, CCDC181, CD109, CNTN2, EPHB4, GDNF, GPHN, HORMAD1, KLHDC3, LRP1, MAP6, MRM2, MST1, MTHFD1L, NEUROD6, NRG1, PSD3, PSMC3IP, PSMD4, RAB3IP, RCAN1, RNASE9, RNF121, RPS23, SLC27A4, SMARCA5, SOCS3, SRC, SRSF2, TFAP2A, TSSK2, VPS4A, WDFY3

Column: NIHMS1554664-supplement-Sup_DataSet_5.xlsx-GO_SCZ-Unnamed_173
Caption: top of the list by performing an incremental enrichment analysis (Methods, see Supplementary Data 4–**5**)  Supplementary Data 5 Gene ontologies of brain disorder risk genes based on cMAGMA
Genes (37): ACAA2, ACTC1, ACVR1C, AGFG1, AKAP9, ATP1A4, BLOC1S5, CA7, CENPF, DAG1, DEK, DIS3L2, FBXO11, FOXF2, GORAB, GRHL3, H2AC20, HNF4G, IGF2R, INO80C, MAP4K2, NR0B2, PLN, PROS1, PSMB4, PTEN, RAVER1, SDSL, SKI, STK31, STK38L, SYVN1, TIAM1, TRARG1, TRIR, UCN, ZBTB7B

Column: NIHMS1554664-supplement-Sup_DataSet_5.xlsx-GO_SCZ-Unnamed_174
Caption: top of the list by performing an incremental enrichment analysis (Methods, see Supplementary Data 4–**5**)  Supplementary Data 5 Gene ontologies of brain disorder risk genes based on cMAGMA
Genes (37): BTG2, CALM1, DNAJB1, DOCK4, ERI2, EXOSC9, FANCD2, GABPA, GMEB1, GPT, GRIK2, H2AC21, HBA2, HECW2, IFT172, IFT46, IGHMBP2, IMMP2L, KIAA1217, KLHL21, MAGOH, MYO1H, NCOA5, NFIL3, NRG1, NSG1, PAXBP1, PPP1CA, PSMC2, RUNX2, SACK1B, SOCS1, SRC, TCHH, TOPAZ1, TSSK1B, WARS1

Column: NIHMS1554664-supplement-Sup_DataSet_5.xlsx-GO_SCZ-Unnamed_175
Caption: top of the list by performing an incremental enrichment analysis (Methods, see Supplementary Data 4–**5**)  Supplementary Data 5 Gene ontologies of brain disorder risk genes based on cMAGMA
Genes (36): ACTC1, AGO2, APAF1, ATP6V0A2, ATP8A2, CKAP5, CLN3, CPLX1, DAG1, ECI1, EGF, EME1, FABP7, GTF2F1, H2BC21, HDC, HNRNPK, KLHDC8A, LBX1, LCE2B, LMNA, MLKL, NFIA, NTRK1, OPA1, PGAP1, PHIP, PKD2, PPARG, PPM1N, PPP1R9A, RAVER2, RPL14, SERGEF, SLCO4C1, SRSF6

Column: NIHMS1554664-supplement-Sup_DataSet_5.xlsx-GO_SCZ-Unnamed_176
Caption: top of the list by performing an incremental enrichment analysis (Methods, see Supplementary Data 4–**5**)  Supplementary Data 5 Gene ontologies of brain disorder risk genes based on cMAGMA
Genes (37): APOD, AQP1, ASTL, BTG2, C12orf76, CATSPERD, CDCA5, CEP43, FOXH1, GCSH, GFI1, IGF2BP1, IRS1, JAKMIP2, JOSD2, KIF20B, LMTK2, MED1, MOCS3, MYH8, NIFK, OTX2, PBX1, PCK1, PER2, PRPS1L1, RDH10, RNF185, ROR2, SND1, SP1, SPRR2G, STAT3, USP6, WDR35, ZNF326, ZSWIM2

Column: NIHMS1554664-supplement-Sup_DataSet_5.xlsx-GO_SCZ-Unnamed_177
Caption: top of the list by performing an incremental enrichment analysis (Methods, see Supplementary Data 4–**5**)  Supplementary Data 5 Gene ontologies of brain disorder risk genes based on cMAGMA
Genes (37): ACTC1, AFDN, APPL1, BGLAP, BLOC1S3, CACNA1A, CATSPER1, CDK5, CENPB, CHMP7, CHRNA5, CPT1C, DDX27, DNAH7, EREG, FBXO41, FGF2, KRT84, LIAS, LMNA, LRRK2, MAML1, MYH10, MYO1D, NME1, NPAS4, NSD1, PIWIL2, PRICKLE1, RAN, RBM15, ROR2, RXRA, SENP3, WEE2, ZFP36L1, ZNF281

Column: NIHMS1554664-supplement-Sup_DataSet_5.xlsx-GO_SCZ-Unnamed_178
Caption: top of the list by performing an incremental enrichment analysis (Methods, see Supplementary Data 4–**5**)  Supplementary Data 5 Gene ontologies of brain disorder risk genes based on cMAGMA
Genes (34): ACVR2A, ATF3, ATP6V0C, AZIN2, BBS7, BLOC1S2, CARMIL2, CCNH, CDK5R1, CREB3L1, CUL4A, DCXR, DYNC2I2, E2F7, EFNA4, EME2, FOSL1, FOXH1, GOT2, KATNA1, KRT82, LRRTM4, MPHOSPH10, MYBBP1A, NEXN, NKX2-2, NLGN1, PAK4, PDXP, PTK2, TERF1, UBXN1, WASHC5, XPNPEP3

Column: NIHMS1554664-supplement-Sup_DataSet_5.xlsx-GO_SCZ-Unnamed_179
Caption: top of the list by performing an incremental enrichment analysis (Methods, see Supplementary Data 4–**5**)  Supplementary Data 5 Gene ontologies of brain disorder risk genes based on cMAGMA
Genes (36): ATP5MC2, BORCS6, CCAR2, CDK5R1, CHEK1, CNOT7, CNTRL, EN1, FFAR3, FRAS1, GABARAP, GUSB, IGSF8, INSIG2, IWS1, LYN, MAML1, MME, MYSM1, NGB, NT5C1B-RDH14, OVOL2, PDZD7, PTAFR, RBBP6, RCC2, RNF149, RRP36, RUVBL1, SH2B2, SPIC, TARS2, USP24, USP3, WBP2, YIPF2

Column: NIHMS1554664-supplement-Sup_DataSet_5.xlsx-GO_SCZ-Unnamed_180
Caption: top of the list by performing an incremental enrichment analysis (Methods, see Supplementary Data 4–**5**)  Supplementary Data 5 Gene ontologies of brain disorder risk genes based on cMAGMA
Genes (36): ARHGEF16, ATF3, ATF7, CASP4, CCDC66, CHRM4, CTDNEP1, CUX1, CWC22, DCST1, DHX9, DSN1, GID4, GPS2, HOXA7, INVS, IRS2, KCNC2, KIF5B, KYAT1, MSX1, MYSM1, NRN1L, OAZ3, RPL23, SCIMP, SHROOM3, SRC, THRA, THTPA, TONSL, TSEN15, VANGL2, WNT4, XPO5, ZNF202

Column: NIHMS1554664-supplement-Sup_DataSet_5.xlsx-GO_SCZ-Unnamed_181
Caption: top of the list by performing an incremental enrichment analysis (Methods, see Supplementary Data 4–**5**)  Supplementary Data 5 Gene ontologies of brain disorder risk genes based on cMAGMA
Genes (34): AARS2, BBOF1, CKB, CR1L, DDX56, EIF4EBP1, ELF3, EPS8L1, ETFDH, FOXH1, FZD9, HOXC11, IL20, KIF5B, LEF1, LPIN3, MAP6D1, MAX, NEXN, PDPN, PPP4R2, PRKCE, PYCR2, RCHY1, RPS26, SCRIB, SGCB, SIX1, SMG5, STAT6, TEX12, TOM1L1, USP1, ZSCAN2

Column: NIHMS1554664-supplement-Sup_DataSet_5.xlsx-GO_SCZ-Unnamed_182
Caption: top of the list by performing an incremental enrichment analysis (Methods, see Supplementary Data 4–**5**)  Supplementary Data 5 Gene ontologies of brain disorder risk genes based on cMAGMA
Genes (34): ANAPC11, ARPC5, BHLHE40, BRIP1, CCT2, CHRM2, EGF, EPS8, ERO1A, FES, GPR21, HP1BP3, ID1, IFI16, IFT43, IGSF8, LCE3D, LRWD1, NLRP3, NPTX1, PAH, PPM1D, RIOK1, RNF168, RPL37A, SIX5, SMAD3, STIL, SUPT5H, TATDN3, TBC1D5, THNSL2, THOC7, XIRP2

Column: NIHMS1554664-supplement-Sup_DataSet_5.xlsx-GO_SCZ-Unnamed_183
Caption: top of the list by performing an incremental enrichment analysis (Methods, see Supplementary Data 4–**5**)  Supplementary Data 5 Gene ontologies of brain disorder risk genes based on cMAGMA
Genes (34): ABRAXAS1, ACTG2, AGXT, ARK2C, ASPH, DNAL1, DVL3, EOMES, FBXW12, GADL1, GRID1, HTR3A, IVL, KCNK3, KLF2, MEIS2, NCAPD3, NKX6-1, PLCG1, PRICKLE1, PTEN, PTPN1, RBSN, RPL12, RPP40, SIN3B, SKA2, SP2, TCF4, TSN, TSSK6, U2SURP, VANGL2, YME1L1

Column: NIHMS1554664-supplement-Sup_DataSet_5.xlsx-GO_SCZ-Unnamed_184
Caption: top of the list by performing an incremental enrichment analysis (Methods, see Supplementary Data 4–**5**)  Supplementary Data 5 Gene ontologies of brain disorder risk genes based on cMAGMA
Genes (34): ADORA1, AMT, ATXN7, CALR, CAPN2, CARNS1, DRD3, EEF1E1, FBXO15, FRMD5, GNAI1, HESX1, HOXD10, INPP5B, KIF3A, LGR5, LPIN1, MAFG, MAP1A, NDN, NEUROD2, RNF180, RPL23A, SLC8A1, SNAI1, SPRR3, SRC, SYCE2, TGFBR2, TOR1B, TRA2A, TREX1, TTLL5, ZNF668

Column: NIHMS1554664-supplement-Sup_DataSet_5.xlsx-GO_SCZ-Unnamed_185
Caption: top of the list by performing an incremental enrichment analysis (Methods, see Supplementary Data 4–**5**)  Supplementary Data 5 Gene ontologies of brain disorder risk genes based on cMAGMA
Genes (34): ABCD2, CEP57L1, CLASP2, DIAPH1, DMBX1, DNASE1, ENDOG, ENOPH1, FOXN4, GRIN2A, H3-3A, HBA1, HEYL, HOXD13, KCTD1, MED30, MYO5A, PCDHB1, PIWIL1, PPAT, PSENEN, PSMD6, QARS1, RANBP2, RBPJ, RP9, RPL11, SEPTIN1, SLIRP, SPRR2D, TOR1A, USP22, XIRP2, ZNF148

Column: NIHMS1554664-supplement-Sup_DataSet_5.xlsx-GO_SCZ-Unnamed_186
Caption: top of the list by performing an incremental enrichment analysis (Methods, see Supplementary Data 4–**5**)  Supplementary Data 5 Gene ontologies of brain disorder risk genes based on cMAGMA
Genes (33): ANG, BAIAP2L2, BHMT, CCSAP, CGB8, CLDN1, COP1, DTX1, ENPP1, EXOC4, GTF3C4, H4C16, HBM, KIF12, KLF15, LEP, MSX1, PDE4B, PDX1, PRKCI, PTEN, PTF1A, RAD9A, RNF183, RRM1, SAP30, SMARCAD1, SOX15, SOX4, TCTN3, TDRD6, USP49, ZC3H12A

Column: NIHMS1554664-supplement-Sup_DataSet_5.xlsx-GO_SCZ-Unnamed_187
Caption: top of the list by performing an incremental enrichment analysis (Methods, see Supplementary Data 4–**5**)  Supplementary Data 5 Gene ontologies of brain disorder risk genes based on cMAGMA
Genes (34): ASZ1, ATP6V1F, ATP6V1G1, BTRC, CCNT1, CENPW, CFAP58, CFHR1, CHRM5, CHUK, CITED2, DLC1, FAM110C, FASTK, FGF7, FOXI1, HEYL, LLGL1, MED1, MYO1C, NRIP1, PCYOX1L, PHF21A, PHYKPL, POLR1B, RELA, SENP2, SLFN14, SRR, SYT12, TMEM79, TMOD4, USP21, YY1AP1

Column: NIHMS1554664-supplement-Sup_DataSet_5.xlsx-GO_SCZ-Unnamed_188
Caption: top of the list by performing an incremental enrichment analysis (Methods, see Supplementary Data 4–**5**)  Supplementary Data 5 Gene ontologies of brain disorder risk genes based on cMAGMA
Genes (33): AJUBA, ANKS1B, ASPRV1, ATP2A2, BAP1, BUB3, CDK5, CEP89, CKS1B, CUL5, DHX9, FARS2, GAS2L1, GCNT3, GTF2F1, H3C14, HAND2, INTU, KIF13A, KIF5C, LMOD1, OPA1, PRKAG1, PSIP1, RAF1, RPS29, SHMT1, SPOPL, TBX20, THAP11, THOC7, VASP, VGF

Column: NIHMS1554664-supplement-Sup_DataSet_5.xlsx-GO_SCZ-Unnamed_189
Caption: top of the list by performing an incremental enrichment analysis (Methods, see Supplementary Data 4–**5**)  Supplementary Data 5 Gene ontologies of brain disorder risk genes based on cMAGMA
Genes (31): ACOT4, ADIG, ARFIP2, C12orf76, CDC25A, CPEB1, CPLX1, DTD1, EME1, FOXQ1, FXYD2, HNRNPK, INPPL1, IRF5, ITGA2, MAP3K11, MED4, MMUT, NRL, OPN4, PAX1, PBRM1, PRKN, RAG1, RPL41, SHH, STAT3, SYN3, TCF23, TPM1, UBR3

Column: NIHMS1554664-supplement-Sup_DataSet_5.xlsx-GO_SCZ-Unnamed_190
Caption: top of the list by performing an incremental enrichment analysis (Methods, see Supplementary Data 4–**5**)  Supplementary Data 5 Gene ontologies of brain disorder risk genes based on cMAGMA
Genes (33): ADCY4, ADCY6, AGBL4, AGO3, AKTIP, ASH2L, BMP2, CASP3, CDK5, GABRA5, GATA4, GET4, GLDC, H2AZ1, H2BC18, HEYL, KCNC2, KIF23, KLF13, KLHL8, LGSN, LIMK2, METTL3, NKD1, NPAS4, ODF2L, RNASE12, RNF123, ROR2, TBC1D14, TBX20, TTN, VAMP2

Column: NIHMS1554664-supplement-Sup_DataSet_5.xlsx-GO_SCZ-Unnamed_191
Caption: top of the list by performing an incremental enrichment analysis (Methods, see Supplementary Data 4–**5**)  Supplementary Data 5 Gene ontologies of brain disorder risk genes based on cMAGMA
Genes (33): ACTN4, ATAD1, ATP6V1E2, BBS9, BORCS8, CADM1, CDO1, CPSF2, DLG4, EMG1, FMN2, FOXQ1, H3C15, HRAS, ILK, KIF18B, KLHL26, MYORG, NEUROD6, NIBAN2, OTUD4, OVOL2, P2RY1, PIPOX, PPP1CC, RARS2, RNASE4, RNF175, SFMBT1, SMAD1, SMAD4, WDR82, ZBTB4

Column: NIHMS1554664-supplement-Sup_DataSet_5.xlsx-GO_SCZ-Unnamed_192
Caption: top of the list by performing an incremental enrichment analysis (Methods, see Supplementary Data 4–**5**)  Supplementary Data 5 Gene ontologies of brain disorder risk genes based on cMAGMA
Genes (31): AANAT, ADIPOQ, ALCAM, BRSK2, CFL2, DACT2, EIF2S2, EPHA2, GATA5, HAND2, HNF4G, KATNA1, KCTD13, KIAA1586, KIF11, MTSS2, NDEL1, NUDT21, PCLO, PRKDC, PSPH, RANBP3L, SEPTIN7, SKP2, SOX18, SP7, TDRD9, TFAP2A, TOB2, TRMT5, USP49

Column: NIHMS1554664-supplement-Sup_DataSet_5.xlsx-GO_SCZ-Unnamed_193
Caption: top of the list by performing an incremental enrichment analysis (Methods, see Supplementary Data 4–**5**)  Supplementary Data 5 Gene ontologies of brain disorder risk genes based on cMAGMA
Genes (31): ADHFE1, ADO, ANKRD2, ARF4, ARHGEF19, BIVM-ERCC5, CDK12, DNAI1, FOXK1, GABARAP, HEY1, INS, INTS11, KIF20B, MAFB, MAPT, MAS1, NFIL3, NSMCE2, OSBP2, PLK2, PRMT1, PTPRA, RFWD3, RIMS2, SHH, SPIDR, TRAF6, TRIM28, YAP1, ZNF692

Column: NIHMS1554664-supplement-Sup_DataSet_5.xlsx-GO_SCZ-Unnamed_194
Caption: top of the list by performing an incremental enrichment analysis (Methods, see Supplementary Data 4–**5**)  Supplementary Data 5 Gene ontologies of brain disorder risk genes based on cMAGMA
Genes (30): ARHGEF11, ATG13, BCL10, BUB1B, CDK5, CIRSR, COL1A2, COPS2, DPYS, GDF15, HNRNPK, IFT81, IMMP2L, IPPK, JAKMIP3, JUNB, KDM1B, KLHL30, MAGI2, ORC5, PLA2G4F, PPFIA3, RNF145, SIX1, SLC25A21, SMARCAL1, SRRM2, SUPT4H1, TOP2A, ZNF804A

Column: NIHMS1554664-supplement-Sup_DataSet_5.xlsx-GO_SCZ-Unnamed_195
Caption: top of the list by performing an incremental enrichment analysis (Methods, see Supplementary Data 4–**5**)  Supplementary Data 5 Gene ontologies of brain disorder risk genes based on cMAGMA
Genes (31): ABAT, AUH, CCN1, CDC25C, CHD7, CHUK, DYNC2I1, FGF2, FOXK1, FRS2, FZD6, HNRNPK, JUND, KCNJ10, KL, KLHL32, KNDC1, OLA1, OTX2, P2RX2, PCYOX1L, PTK2, RARA, RNF181, RPL17, SAXO2, SMARCA4, SNRNP48, TOM1L2, TTC21B, VCP

Column: NIHMS1554664-supplement-Sup_DataSet_5.xlsx-GO_SCZ-Unnamed_196
Caption: top of the list by performing an incremental enrichment analysis (Methods, see Supplementary Data 4–**5**)  Supplementary Data 5 Gene ontologies of brain disorder risk genes based on cMAGMA
Genes (30): AEBP2, AFMID, AQP3, ASS1, B9D2, BSPH1, CENPE, COPS2, DDX19A, FBXW5, GLUD1, GNB2, IPO8, KLF2, LDB2, LRRK2, MESP1, METTL16, NEUROD2, OTUD1, PRKACB, RMND5B, SFN, SHISA6, STAT6, STX19, TENM3, UBE2V2, ZNF219, ZNF304

Column: NIHMS1554664-supplement-Sup_DataSet_5.xlsx-GO_SCZ-Unnamed_197
Caption: top of the list by performing an incremental enrichment analysis (Methods, see Supplementary Data 4–**5**)  Supplementary Data 5 Gene ontologies of brain disorder risk genes based on cMAGMA
Genes (30): ABRAXAS2, APIP, ATOH1, BLOC1S2, CDK5R1, CFHR1, DGCR8, DHX30, FRS2, GPR83, GREM1, GRM8, IRS2, KIF21A, KLHL3, LIF, LMO4, LRRK2, M1AP, NANOS2, PPP1CA, RAC3, SESN2, SLITRK5, SMAD3, SPIC, TDG, UBE2E1, USP39, VAV3

Column: NIHMS1554664-supplement-Sup_DataSet_5.xlsx-GO_SCZ-Unnamed_198
Caption: top of the list by performing an incremental enrichment analysis (Methods, see Supplementary Data 4–**5**)  Supplementary Data 5 Gene ontologies of brain disorder risk genes based on cMAGMA
Genes (30): AGFG1, AKAP5, ANKLE1, ARNT2, ATP6V1E1, CFAP54, CYP4F2, DAW1, GATAD2A, GLYAT, H2AJ, HNRNPA0, HNRNPH1, HOXD1, LONRF2, MYO18A, OSGEPL1, OSR1, PIF1, PPARG, PSMC3, RB1, RBPMS2, RNF44, ROCK2, SH2D5, SLC27A4, SMAD3, TACR3, ZNF202

Column: NIHMS1554664-supplement-Sup_DataSet_5.xlsx-GO_SCZ-Unnamed_199
Caption: top of the list by performing an incremental enrichment analysis (Methods, see Supplementary Data 4–**5**)  Supplementary Data 5 Gene ontologies of brain disorder risk genes based on cMAGMA
Genes (29): AASDHPPT, ABCC12, CD2BP2, CYP4F12, EEF2, ELL3, GNA12, GRB2, GRM7, GTF2A2, HOXD3, IL2RA, INHA, KLK5, MIS12, MTSS1, NRXN1, OVOL1, RACGAP1, RAN, RHOB, RNF34, SELENOS, SENP8, SHISA6, SMAD3, SPTBN2, STMN3, ZNF143

Column: NIHMS1554664-supplement-Sup_DataSet_5.xlsx-GO_SCZ-Unnamed_200
Caption: top of the list by performing an incremental enrichment analysis (Methods, see Supplementary Data 4–**5**)  Supplementary Data 5 Gene ontologies of brain disorder risk genes based on cMAGMA
Genes (28): ARFGEF2, CNTNAP2, COPS2, CYP4F3, DDB1, DHX38, DOCK2, HNMT, HOXD9, ICE2, INSR, KBTBD2, KLK13, LAMA2, LRRK2, LYNX1, MESP1, MYO5A, NCOA2, PAK2, PCBP1, PPARG, PRKAA1, RBPJ, SP3, SYCE2, TLK2, TMEFF2

Column: NIHMS1554664-supplement-Sup_DataSet_5.xlsx-GO_SCZ-Unnamed_201
Caption: top of the list by performing an incremental enrichment analysis (Methods, see Supplementary Data 4–**5**)  Supplementary Data 5 Gene ontologies of brain disorder risk genes based on cMAGMA
Genes (29): ANKRD17, CDC42BPG, CHRM4, ERLIN2, HOXD10, HYAL3, KIF2B, KRT80, MAJIN, MEIOB, MYH6, MYOD1, NCOR1, PAX5, PDGFRA, PEX6, PTPRE, PTS, RELA, RNF139, SACK1H, SEMA4C, SEZ6L2, SF3B5, SLIT2, SRC, TAF10, TEF, VAMP5

Column: NIHMS1554664-supplement-Sup_DataSet_5.xlsx-GO_SCZ-Unnamed_202
Caption: top of the list by performing an incremental enrichment analysis (Methods, see Supplementary Data 4–**5**)  Supplementary Data 5 Gene ontologies of brain disorder risk genes based on cMAGMA
Genes (29): ABCA8, CCNT1, CDKN2A, CGB7, CYP4A11, E2F8, ESRRA, FEN1, KCNAB1, KLB, KRT1, LRP5, LSM1, MAT1A, MCC, MYO1C, NPM1, PRKAA1, SCRIB, SFRP2, SIPA1L1, SP2, SPSB1, TBCC, TOB1, TSEN34, USP54, VAMP5, WBP2

Column: NIHMS1554664-supplement-Sup_DataSet_5.xlsx-GO_SCZ-Unnamed_203
Caption: top of the list by performing an incremental enrichment analysis (Methods, see Supplementary Data 4–**5**)  Supplementary Data 5 Gene ontologies of brain disorder risk genes based on cMAGMA
Genes (28): ACAD8, ACER1, BICDL1, CHD2, CHP1, CLP1, DNM3, FBXL14, FBXO10, FOXA1, H3-3B, INPP5K, KCNAB1, KIF2C, KLHL3, KRI1, MYO1D, NQO1, PLEKHG5, RNF41, SMAD3, SRC, SS18, STAT3, TCP11, WNT4, ZFPM2, ZNF668

Column: NIHMS1554664-supplement-Sup_DataSet_5.xlsx-GO_SCZ-Unnamed_204
Caption: top of the list by performing an incremental enrichment analysis (Methods, see Supplementary Data 4–**5**)  Supplementary Data 5 Gene ontologies of brain disorder risk genes based on cMAGMA
Genes (29): ABTB3, ATP1B1, CDK5R1, CHRM2, CYP26C1, DLGAP2, DNAH8, EVPL, FBXW10, HFM1, KDM6B, MBD6, MICAL1, NGDN, NPAS4, PIWIL2, PRC1, PRKAG1, PRKCSH, PTPRA, QDPR, RBM4B, RBPJ, RSPO3, SIN3A, TAF4B, TLN2, VGLL2, ZFPM2

Column: NIHMS1554664-supplement-Sup_DataSet_5.xlsx-GO_SCZ-Unnamed_205
Caption: top of the list by performing an incremental enrichment analysis (Methods, see Supplementary Data 4–**5**)  Supplementary Data 5 Gene ontologies of brain disorder risk genes based on cMAGMA
Genes (29): AP2A2, ATP8B2, CACNB4, CBX4, CHRNB1, CORO1B, CTNND1, DHX36, DTD2, EGFR, HYKK, KL, KRT24, MEIG1, MSX1, MZT1, OPN5, OTUB1, PCNA, PTF1A, RAB11FIP5, RBM4, RNF144A, SGCD, SLC17A8, TDO2, TRIM28, ZEB2, ZNF738

Column: NIHMS1554664-supplement-Sup_DataSet_5.xlsx-GO_SCZ-Unnamed_206
Caption: top of the list by performing an incremental enrichment analysis (Methods, see Supplementary Data 4–**5**)  Supplementary Data 5 Gene ontologies of brain disorder risk genes based on cMAGMA
Genes (28): AKAP13, ARC, ATP6V1C2, BBS2, CFL1, CHEK2, COPS6, CRB2, DAB2, DNASE1L2, EML6, FOXI1, GRID1, GTPBP3, HECTD4, IDO2, INO80E, LATS1, MEN1, NRXN1, PLOD2, PRPF8, SGCD, SGO2, SMAD2, TMEM127, WTIP, YTHDF2

Column: NIHMS1554664-supplement-Sup_DataSet_5.xlsx-GO_SCZ-Unnamed_207
Caption: top of the list by performing an incremental enrichment analysis (Methods, see Supplementary Data 4–**5**)  Supplementary Data 5 Gene ontologies of brain disorder risk genes based on cMAGMA
Genes (29): ACADSB, ACMSD, ANAPC1, ARHGEF4, ASTN2, CAVIN4, CHD3, CLASP2, CTNNB1, FMN1, FOSL1, FOXN2, GRIN2A, GRK4, GRM3, KIF3A, LSM1, MBD2, NQO1, NSUN5, RAPH1, RERE, RNF26, ROCK2, SCN5A, SNRNP200, SYCP1, THAP11, USP39

Column: NIHMS1554664-supplement-Sup_DataSet_5.xlsx-GO_SCZ-Unnamed_208
Caption: top of the list by performing an incremental enrichment analysis (Methods, see Supplementary Data 4–**5**)  Supplementary Data 5 Gene ontologies of brain disorder risk genes based on cMAGMA
Genes (29): CHRM2, CMKLR2, DAG1, DDAH1, FBXL2, FOXN2, GDF3, GRHL1, HSPD1, JUNB, LPIN1, MGAT1, MYH4, MYPOP, NOTCH1, PJA2, PRDM16, QRSL1, RBPJ, RNF213, S1PR1, SART1, SPICE1, STAT3, TAT, TBC1D4, TEKT3, TNIP2, ZNF830

Column: NIHMS1554664-supplement-Sup_DataSet_5.xlsx-GO_SCZ-Unnamed_209
Caption: top of the list by performing an incremental enrichment analysis (Methods, see Supplementary Data 4–**5**)  Supplementary Data 5 Gene ontologies of brain disorder risk genes based on cMAGMA
Genes (28): ABCA12, ADRB2, ANKRD1, APC, AZIN1, BCL10, BMPR2, CHD7, CLK2, CLOCK, CNTN2, COL3A1, CST11, ECI2, ESCO2, EXOSC2, INPP5B, INPP5K, KLF13, LMOD2, MYO15B, PELI3, PTPRM, RCBTB2, RMND5A, SIX5, SPDYA, STING1

Column: NIHMS1554664-supplement-Sup_DataSet_5.xlsx-GO_SCZ-Unnamed_210
Caption: top of the list by performing an incremental enrichment analysis (Methods, see Supplementary Data 4–**5**)  Supplementary Data 5 Gene ontologies of brain disorder risk genes based on cMAGMA
Genes (28): ADAM9, ATP10D, BCL2, CD36, CPEB1, CSPG4, CSTF2T, DCAF6, DDO, FAF1, INO80E, KCNQ3, LGR4, LIN7C, MAD2L1, MKKS, MSL2, MYO18B, NHLH2, NOL11, PHF21A, PPP1CA, PURA, RAPGEF5, SLC7A7, SOSTDC1, TRIP12, ZFPM2

Column: NIHMS1554664-supplement-Sup_DataSet_5.xlsx-GO_SCZ-Unnamed_211
Caption: top of the list by performing an incremental enrichment analysis (Methods, see Supplementary Data 4–**5**)  Supplementary Data 5 Gene ontologies of brain disorder risk genes based on cMAGMA
Genes (28): CARNMT1, CDK4, CGB8, CHD7, CHRM5, CNTNAP2, CPT1B, DHX9, DMWD, DYNLRB1, GPS1, GRID2IP, KCTD13, KIDINS220, LONRF1, MAP2K1, MAP9, MYO10, NR1I3, POLR2L, PRKN, PTEN, RAD9A, RALGPS1, RPL27, SMAD1, ST14, SUZ12

Column: NIHMS1554664-supplement-Sup_DataSet_5.xlsx-GO_SCZ-Unnamed_212
Caption: top of the list by performing an incremental enrichment analysis (Methods, see Supplementary Data 4–**5**)  Supplementary Data 5 Gene ontologies of brain disorder risk genes based on cMAGMA
Genes (28): ARHGEF39, BCL2, BRIP1, CEP250, DDX46, FBXW8, GRIN2B, HEXA, HNRNPA0, INKA1, KDF1, LIN28A, MDM2, MYCBP, MYCN, NMNAT2, OTUD3, PRKN, PSMA8, RANBP3L, RARG, RTN4RL1, SP7, SPRR1B, TBX6, USP19, USP21, ZBTB7A

Column: NIHMS1554664-supplement-Sup_DataSet_5.xlsx-GO_SCZ-Unnamed_213
Caption: top of the list by performing an incremental enrichment analysis (Methods, see Supplementary Data 4–**5**)  Supplementary Data 5 Gene ontologies of brain disorder risk genes based on cMAGMA
Genes (27): AASDH, ACTL6A, AGT, ANG, ATP6V1B2, BAIAP2, CLK3, DENND4C, GABRA5, GATA2, GLIS2, HDGF, HEG1, HMGA2, KAT5, NFXL1, NIPBL, NRG3, NUDT19, OTUD7A, PDGFRA, PTEN, RRP8, SPRR1A, STAC3, TRAF6, VPS37A

Column: NIHMS1554664-supplement-Sup_DataSet_5.xlsx-GO_SCZ-Unnamed_214
Caption: top of the list by performing an incremental enrichment analysis (Methods, see Supplementary Data 4–**5**)  Supplementary Data 5 Gene ontologies of brain disorder risk genes based on cMAGMA
Genes (27): ATG14, ATP6V0D2, CLIC4, FRS3, GATA4, GEMIN4, HNF1A, HOGA1, HPD, IRS2, ITGB1, LHX9, MYO1D, NF2, NRIP1, PRDM9, RAN, RELA, RNASEL, SIX2, SPATA31D1, SYN3, TCAP, UBE2O, USP16, USP19, USP38

Column: NIHMS1554664-supplement-Sup_DataSet_5.xlsx-GO_SCZ-Unnamed_215
Caption: top of the list by performing an incremental enrichment analysis (Methods, see Supplementary Data 4–**5**)  Supplementary Data 5 Gene ontologies of brain disorder risk genes based on cMAGMA
Genes (27): ABCB9, AHCYL2, AMACR, ARNT, CATSPERZ, DDN, DYNC2I1, FAM89B, GABRA5, GRSF1, LDB2, MAPT, MYOZ2, NR1D2, PCDH15, PPP1CC, PTTG1, PUF60, RNF152, SH3RF2, SKIL, SYTL2, TBC1D4, TBX3, TNKS, USP50, ZNF692

Column: NIHMS1554664-supplement-Sup_DataSet_5.xlsx-GO_SCZ-Unnamed_216
Caption: top of the list by performing an incremental enrichment analysis (Methods, see Supplementary Data 4–**5**)  Supplementary Data 5 Gene ontologies of brain disorder risk genes based on cMAGMA
Genes (27): AKIRIN2, CDK9, CHD2, DECR2, EDNRB, EPS8L2, FANCG, FREM2, GART, HES6, IHO1, ITPKA, JUNB, MAPT, NPPA, PCLO, POLR2A, RFX7, RTN4RL2, SMARCA5, SUN1, TAS2R4, TRIM72, UBE2L6, USP47, UTP3, WNT10B

Column: NIHMS1554664-supplement-Sup_DataSet_5.xlsx-GO_SCZ-Unnamed_217
Caption: top of the list by performing an incremental enrichment analysis (Methods, see Supplementary Data 4–**5**)  Supplementary Data 5 Gene ontologies of brain disorder risk genes based on cMAGMA
Genes (26): ACVR1B, ARIH2, ARL6IP4, BCKDHA, BUB1B, CAMTA1, CDK1, CHD1, CREB3L2, DLG5, GH2, GNGT1, HEG1, KCNA2, KCNJ11, KLF4, KRT8, LIG4, MAPT, NBR1, NUPR1, PADI4, SLC26A6, TMF1, TOE1, WASHC5

Column: NIHMS1554664-supplement-Sup_DataSet_5.xlsx-GO_SCZ-Unnamed_218
Caption: top of the list by performing an incremental enrichment analysis (Methods, see Supplementary Data 4–**5**)  Supplementary Data 5 Gene ontologies of brain disorder risk genes based on cMAGMA
Genes (27): ABCA9, ABRAXAS2, ALDH4A1, APTX, ARHGAP45, ATOH1, BRMS1, BTBD18, CSH1, DDX41, EXT2, HEY2, KRT78, LARS1, MCHR1, NDN, NDUFV2, NFKBIZ, NTAN1, PCDHB13, PRODH2, RABGGTB, SRC, TCAP, TRPV2, UBB, UBE2N

Column: NIHMS1554664-supplement-Sup_DataSet_5.xlsx-GO_SCZ-Unnamed_219
Caption: top of the list by performing an incremental enrichment analysis (Methods, see Supplementary Data 4–**5**)  Supplementary Data 5 Gene ontologies of brain disorder risk genes based on cMAGMA
Genes (26): ABCA10, ATP2A2, BRIP1, CEP57, DMRT1, ELP3, EMX1, ERBB4, ETV5, GALR3, HINFP, KLHL40, KRT86, MCRS1, MSGN1, MYH6, NFRKB, NR1I2, P2RX2, PLCE1, RNF212, SCRIB, SF3A3, SMAD2, SOX1, UROC1

Column: NIHMS1554664-supplement-Sup_DataSet_5.xlsx-GO_SCZ-Unnamed_220
Caption: top of the list by performing an incremental enrichment analysis (Methods, see Supplementary Data 4–**5**)  Supplementary Data 5 Gene ontologies of brain disorder risk genes based on cMAGMA
Genes (26): ABCA5, ABI2, ARNT2, CALR, CDK7, DDN, EDNRA, EGLN1, GLMN, IFT22, INKA2, INSL3, KAT7, KLHDC7A, KRT75, MTA1, MTDH, NAGS, NDEL1, P2RX2, POLD4, RNF111, SHISA6, SMAD1, SNRNP35, TFAP2A

Column: NIHMS1554664-supplement-Sup_DataSet_5.xlsx-GO_SCZ-Unnamed_221
Caption: top of the list by performing an incremental enrichment analysis (Methods, see Supplementary Data 4–**5**)  Supplementary Data 5 Gene ontologies of brain disorder risk genes based on cMAGMA
Genes (26): ADAM17, ANXA2, ASRGL1, ATP5MC3, CTNND1, DND1, DNER, EIF4E2, EPRS1, ERCC4, KLHL28, KRT6C, MARF1, NPPA, OVOL1, POU3F2, RASGEF1B, RELN, RNPC3, SMO, THUMPD3, UBXN11, USP32, YAP1, ZBTB18, ZEB1

Column: NIHMS1554664-supplement-Sup_DataSet_5.xlsx-GO_SCZ-Unnamed_222
Caption: top of the list by performing an incremental enrichment analysis (Methods, see Supplementary Data 4–**5**)  Supplementary Data 5 Gene ontologies of brain disorder risk genes based on cMAGMA
Genes (26): ANKRD1, ATP5PF, CTNNA3, ERN2, FGF5, KLF4, KRT4, NKX2-6, NUPR1, NWD1, OPN1SW, PARS2, PCDH8, PCDHGA4, PLK1, POU4F1, PRC1, RFX6, RNF135, RUVBL1, SKOR1, SLC6A9, SMAD6, SP3, TADA3, ZFAND2B

Column: NIHMS1554664-supplement-Sup_DataSet_5.xlsx-GO_SCZ-Unnamed_223
Caption: top of the list by performing an incremental enrichment analysis (Methods, see Supplementary Data 4–**5**)  Supplementary Data 5 Gene ontologies of brain disorder risk genes based on cMAGMA
Genes (25): ASXL1, ATP6V1C1, CCAR2, EID2, FGF2, GJA1, HNRNPD, HORMAD2, KRT74, LRRK2, MEI1, MIXL1, MYL11, NARS1, PCDHB11, PJA2, PM20D1, PPRC1, PRPF40A, RELA, RNASEH2B, RNF41, ROBO2, SLC2A8, TTBK2

Column: NIHMS1554664-supplement-Sup_DataSet_5.xlsx-GO_SCZ-Unnamed_224
Caption: top of the list by performing an incremental enrichment analysis (Methods, see Supplementary Data 4–**5**)  Supplementary Data 5 Gene ontologies of brain disorder risk genes based on cMAGMA
Genes (24): ARID5B, ASB18, BDNF, CCM2, CIB1, DAB2, DAPK3, DIPK2A, DNAAF11, EGF, ESRRA, HAAO, KIF5A, KRT72, LEF1, MYO5A, PCBP2, PIWIL4, POLE, PPP1CB, PTEN, SMYD3, TLR4, UBE2Z

Column: NIHMS1554664-supplement-Sup_DataSet_5.xlsx-GO_SCZ-Unnamed_225
Caption: top of the list by performing an incremental enrichment analysis (Methods, see Supplementary Data 4–**5**)  Supplementary Data 5 Gene ontologies of brain disorder risk genes based on cMAGMA
Genes (25): ASCL1, ATP6V1G1, BASP1, CCT8, DDX42, DIAPH3, GJC1, INPP5J, KLHL14, KRT83, LAT, MIS12, MUC1, NMT1, NPAS4, PPM1K, RHOC, RNF212, SIPA1L1, SNF8, THRB, TULP4, UBA7, USP19, YARS1

Column: NIHMS1554664-supplement-Sup_DataSet_5.xlsx-GO_SCZ-Unnamed_226
Caption: top of the list by performing an incremental enrichment analysis (Methods, see Supplementary Data 4–**5**)  Supplementary Data 5 Gene ontologies of brain disorder risk genes based on cMAGMA
Genes (24): ABI1, AGO4, DENND4C, FOXN4, GMPS, GRTP1, MAJIN, MAMSTR, MBP, NF2, POU4F2, PPME1, RSPH3, SLC8A1, SMAD2, SOSTDC1, SP1, SUZ12, TADA2B, TDRD9, TTN, UBE2E2, UBL5, UBR1

Column: NIHMS1554664-supplement-Sup_DataSet_5.xlsx-GO_SCZ-Unnamed_227
Caption: top of the list by performing an incremental enrichment analysis (Methods, see Supplementary Data 4–**5**)  Supplementary Data 5 Gene ontologies of brain disorder risk genes based on cMAGMA
Genes (25): AMFR, ARC, ATAD2, BEND6, CACNA1E, CHTF8, CTC1, ERBB4, FGF7, FOSL1, FOXL2, FZD7, HCRTR2, KRT19, LMX1B, MAPT, MTHFD2L, PBX1, PDX1, RCE1, SAG, TUT4, TWF2, ZNF830, ZNRF3
